Gene lists read by software from the paper's tables and supplementary files (Rummagene). Names were converted to human gene symbols, whatever the organism studied; row order is not kept.

Genes (2082): TALDO1, CYP17A1, IRF5, CDKAL1, BDH2, XPO1, RP2, NFIB, GLTP, EPRS1, TRAPPC6B, PSMD7, VMO1, CLCN3, YTHDC1, GPRIN3, AP1M2, EML4, RAP1A, GALNT1, LUC7L3, GRINA, CD47, SLC22A2, WWP1, CXCL3, DDX24, MS4A7, EDF1, VPS8, PAK2, HSBP1, TPD52L2, SET, PAFAH1B1, MAEA, SLC35F6, SHOC2, SLC25A3, AFM, CLIP1, COA3, ACP5, KLHL36, MORF4L1, RAD21, CCL2, PTCD3, GABARAPL2, GSTA1, RDX, SGTA, TMEM230, EEF1A1, CPVL, ITGAL, RPS6KB2, P4HB, KMT2A, TBC1D15, GAMT, TRAM1, DUSP5, ATP5MC1, CDC50A, LEPROTL1, AGPAT3, CYP4V2, LMO2, CFL2, HNMT, APOC1, SH2B3, FOXN3, NDUFB1, STK38, FCN1, MYADM, TRIM6, SKIC3, RCC2, NICOL1, CD109, PELI2, SYNJ2BP, HNRNPK, BECN1, HOXA5, HLA-DRB5, KLHDC2, ARRB2, PDK2, GRSF1, ASS1, NR1D2, NGDN, TNIP2, HLA-DRA, RPN1, DYNC2I1, CARD16, NAMPT, GMFB, PYCARD, SCO1, LYPLA1, BAG3, CELF2, SLC22A8, RPS15A, SUCNR1, ACSM2B, SNAP23, CTSH, CWF19L2, RABAC1, CLU, HTATIP2, RSBN1L, TXNL1, MBD4, FRG1, MAFB, LILRB5, NR4A2, PDIA6, ANKLE2, MID1IP1, RAB11FIP1, PRPF3, ALDH1L1, YIPF4, MTHFR, SF3A2, LRP2, ANKRD36C, KCNE3, SRRM1, AMZ2, RCN1, OTULINL, CFAP36, PMM2, UFM1, ADGRG1, PTBP1, OTUD3, CENPC, LRRC58, ALDH7A1, CTR9, NOC2L, CD86, RHOG, USF3, ADIRF, PHF21A, KIF2A, VAMP5, HLA-DQA2, ERO1B, PAH, CHD2, POLK, DNAJC3, RAB14, PHAX, GIMAP1, DIAPH1, CETN3, CD300C, BST2, GBP1, EIF4E2, SCML1, RPL39, PSMD11, SIGLEC10, ACSL3, RHOQ, NDUFA11, OSBPL11, TOP1, YWHAQ, GTF2A1, RBMS1, GSN, RNF167, ZMYND8, GORASP2, PLAAT4, ETV3, IDH1, SLC25A4, ACAT2, RB1CC1, MME, CCDC198, RNF181, CSGALNACT2, CCL3L1, QSER1, SLC20A1, MT1F, MTFR1, OTUD1, ARFGEF2, HTT, NDUFB6, BNIP3L, TCF4, TMEM232, TRMT112, TLE3, DALRD3, DAPP1, MSRB1, FNDC3A, G6PC3, ITPRIPL2, NIFK, RAB7A, ERN1, SUMF2, TNPO1, TXN, NREP, USP6NL, COPS7A, ATP6V1D, NPM1, AHCTF1, HNRNPDL, B2M, TM9SF3, PAFAH1B2, CRK, VPS4A, PAQR5, ANKRD37, HCST, RETREG1, OPA1, LRIF1, TCOF1, PRKCSH, HMOX2, TNFSF12, SRRT, ILRUN, PPP2R3A, XBP1, TRIM8, SPECC1, BTG1, C19orf53, TAP2, ADPRS, DOCK5, ADK, GTPBP4, TRIR, LPP, DGUOK, SFT2D1, MVB12A, CD84, CCL4, LGALS9, PDLIM2, PTGER2, EIF2AK2, RAB29, ALOX5, DHRS7B, STK17A, ECHS1, GADD45G, DTX3L, TTC39B, SLC2A2, CHTOP, RAB20, WASL, EMX1, EIF4A3, ZNF428, BCAS2, EPB41L4A, THNSL1, PLD3, PRNP, NASP, PIP4K2A, NCOR2, PRKACA, FOXP1, TCN2, RGL2, TINF2, PDZK1, UBE2V2, CLN8, SERPINA1, G0S2, FFAR2, CCT6A, ZC3H14, NAGK, MYG1, BAIAP2, ANP32A, NDUFS1, RPS3, DNAJB6, SAT1, TSPAN14, MARK2, TAF15, SLC35A4, CTH, TES, PLXNB2, KLHL8, MAPK6, E2F4, DDIT3, GSPT1, GPX2, ATOSB, FEM1B, ANKRD13A, CXCL14, SQSTM1, GPCPD1, TUBB4B, SCAF11, THOC2, SPRYD4, DCDC2, ADISSP, MGST3, HGS, TPM1, PSMC4, DDX1, SEPHS2, CCDC69, NDUFB9, MSRB2, ENOSF1, NRDC, CAPN2, GRPEL1, PLK2, ARHGDIA, SFMBT2, RPS14, PAF1, RXRA, MACO1, LIMS1, TSPAN1, CRNKL1, PDE4B, ACSM2A, DNAJC19, NBPF1, IFI35, TKT, AFG3L2, NOL8, NKAIN4, MAN1A1, NRIP1, GPR65, CSF1R, AGMAT, TMPO, RAF1, GABPB1, PFDN1, PRDX2, POLR2K, SNX6, GUSB, THUMPD3, G3BP2, TLK1, LIPA, MRPL16, NOL7, UNC93B1, MIOX, RPS4Y1, RDH14, ARHGEF1, TTF2, SRGAP2C, SZRD1, ALDOB, ADAP2, IL1RN, IER5, PMM1, FAR1, RELB, CCDC174, PSMB1, FILIP1L, MZT2B, OCIAD2, SLC2A6, MAP3K5, DDX50, ASPSCR1, ALAS1, CNN3, SUPT20H, FGR, SPCS2, PRR13, XAF1, CFL1, KIDINS220, FKBP2, ELF3, TPP2, RPLP1, EHD1, UGDH, PPP3R1, DNAJB1, PDK4, CENPB, ITGB2, SF3B1, CYP1B1, PDAP1, KIAA1191, TSPAN4, GCA, HSP90AA1, RMDN3, MYDGF, INHBA, EIF4G1, DNAAF1, UBC, TENT4B, TANK, SLC16A9, ARID1A, NBPF19, RAP1B, MAN1C1, PLTP, SMIM20, NCOA3, BRWD3, ARF6, RNPEP, PLBD1, GNPAT, S100A1, IRS2, PPCS, HEBP2, CREB5, AFF4, TLR1, RGS10, BEX3, ENPEP, IER3, CHCHD7, PLCB2, PSAT1, WDR43, GLUD1, KIF13A, CD24, TMEM126A, RARS2, NQO1, EIF6, KLF4, GPR155, UQCRQ, DYNC2H1, SUCO, GNA12, KDM4B, CDH6, RBBP6, MYO6, MAP3K11, HBEGF, HCK, MT-ND3, MDM4, TCEAL4, ARF4, NR4A1, MT1X, CTBP2, BLNK, CWC15, KLHL18, ABHD2, IFITM2, IFI27, HINT1, TNFSF15, HMOX1, FUOM, SDAD1, TIMM17B, CYRIA, DDC, RUVBL1, MCOLN1, OSTM1, JPT2, THBD, SMDT1, JARID2, SGK1, NR4A3, RCAN1, TXNRD1, ARLN, FTL, EHHADH, HMGA1, DMXL1, CSRNP1, HDAC9, ECHDC2, CCDC186, ASRGL1, TCEA1, EIF4G3, PHPT1, IQSEC1, RCSD1, MSN, LDLR, FTSJ3, BLVRA, DNAJC13, ARL2, TPGS2, TNFSF14, FXYD4, SLC39A10, PACS1, CTSZ, PTDSS1, ZRANB1, PSMA1, ATP2B1, SLC7A5, MCTP1, SYAP1, TXNL4A, ASL, ADA, NRCAM, UBA3, BAZ1B, TDP2, TNFAIP6, ARFIP2, TDG, GASK1B, GOLIM4, SRP68, PRDX3, CARD8, MRPL34, IL16, PIPOX, H3-3B, LILRB3, LYN, TGFBI, LAMTOR2, BST1, SLC13A1, RIPOR1, MEGF9, TIMP1, PRPF38B, SKP1, POFUT4, ATP13A3, WDR83OS, MAP7D2, AKR1C3, MMP24OS, CIB1, EXOC5, ADI1, TMEM60, STAU1, EIF3G, ZCRB1, PLEKHA1, MARCKSL1, HIGD2A, HAT1, MORF4L2, ACADSB, OAT, RAB1A, S100A4, S100A8, SF3B2, BRCC3, ATP5F1C, TBC1D23, CYFIP1, CAP1, PTGER4, UVRAG, CCAR1, DCXR, MT-ND1, TNFSF13B, USP25, PECAM1, NDUFS6, CHD9, ST3GAL5, ARPP19, NIT1, BCCIP, RHOA, FES, NONO, HLA-DPA1, ZNF264, H1-4, TOGARAM1, CACYBP, PLPP3, RPP38, TM7SF3, LTA4H, SLC2A3, GGT6, STMP1, EWSR1, MRPL19, RCE1, FGB, RPL36, SMC2, NUCLEOLIN, AKAP17A, ARL11, ACP1, SMIM12, HMGCR, CSK, MRFAP1, NSL1, BRD2, RBM42, A2M, SCPEP1, TMEM256, PEBP1, CD63, RPL3, SLC44A2, CIMAP1B, ADD3, CRTAM, H2AX, RNF114, REV3L, KMO, NACA2, MTHFD2, CCDC6, CYB5A, IFNGR2, TZMP1, MTTP, YTHDF2, PTGR1, PRXL2A, DBI, FSAF1, CD81, DIAPH2, ICAM1, SCIMP, PTPRE, PGRMC1, GIMAP7, HMGN2, CARD19, MBTPS1, RAB5C, SAMHD1, PPP1R15A, HCFC1R1, ST3GAL2, TET2, CTSA, CD55, SNAI1, ANAPC15, HOMER1, TAF9, MRPL21, PPP1R10, NXF1, HNRNPUL1, POR, CHORDC1, CCT8, SH3BP2, NDUFAF3, DOCK10, ECD, DUSP6, PHF20L1, ATP6V0E1, TREM2, TNFAIP2, SELENOH, PSMB8, RBMX, LPGAT1, C1orf122, PRPF40A, IFIT2, CST3, SETD5, GYG1, FBXO8, RASA4, GIMAP4, NDUFC1, GABARAPL1, PPM1G, ATG12, TMEM14A, PSMB6, DHX36, HPS1, ALPK1, TMOD3, MAT2B, TOR1AIP1, CTSS, TOPORS, RGCC, PTH1R, GCHFR, TRMT1L, SH3BGRL, OAS1, ARHGAP4, ATP5PF, CYB5R3, ZDHHC2, SYNE2, WAS, COPA, TMBIM1, PMAIP1, GSTK1, SGMS1, COX7A2, DBF4, RDH11, LMAN2, MRPL18, CREM, PTBP3, HSPA4L, CNDP2, PNISR, ATP6AP2, SRP14, THBS1, RBM47, RGS1, KIAA1143, POLR1F, ABHD5, ACTR10, MAPKAPK3, SLC28A1, KMT2C, GBP4, HSPA6, MICOS13, FADS1, ARL5B, NQO2, ACSF2, COX19, VDR, MCUB, TNIP1, CACUL1, SDC4, MT1E, TAF13, SKIL, CDA, NKAP, PIM3, SEC11A, SF1, DHDDS, PFDN4, TSC22D1, COMMD5, POLE3, PNKP, HERPUD1, GLOD4, PEMT, EIF4A1, JUN, RBP5, KIF16B, SESN1, EIF1B, ZMPSTE24, PIAS2, ZNF148, VIRMA, VASP, TGFB1, RIF1, TUBA1A, SMCO4, ACTR2, IFITM3, TTF1, SLC25A25, ARF3, SLC4A4, RAB13, BDP1, DNAJC21, AREG, PPIA, RANBP2, DNAJA2, TGM2, METRNL, M6PR, SNX5, HNRNPA2B1, TOMM20, SMNDC1, YBX3, MOCS2, NINJ1, HIGD1A, PHKB, CRISPLD2, ZMIZ1, RTF2, EREG, NABP1, NTN4, PDCD4, PHTF2, CBR1, COX7B, NDUFS4, SLC22A6, CEBPD, MDH1, GTF2F1, TRIM22, ZFYVE16, GTF2H1, RBMX2, TMEM9, SNX10, RNF145, PTOV1, TMT1A, VPS37A, ATP5PB, HLA-DRB1, HLA-C, ATP5MJ, LGALS2, NOP58, CITED2, DNPEP, ISY1, R3HDM4, MAP3K8, ACSL1, WDR45, RAB34, MT-ATP6, ZDHHC6, AZI2, MTPAP, TMEM91, PLIN3, DNAJC2, ITPR2, INIP, CD58, NCKAP1L, MEF2C, CCDC18, CTDSP1, HINT3, ZNF830, KIF3B, ARAP2, AIF1L, LCMT1, IQGAP2, RFLNB, NAGPA, VCL, ZNF124, TNF, CLSTN1, FAM133B, SPN, HSPA13, DDX19B, TKFC, NANS, GAS2L3, TIMCC, ISG15, S100A12, MIMS1, GGA1, TXNDC17, RTF1, SH3BP5, GPBP1L1, MPP1, QDPR, RPL14, SH2D3C, ERBB3, ENG, TTC14, ZBTB43, SCAND1, CGAS, SHFL, CEP162, IFI30, AKNA, MS4A6A, NAPRT, MIOS, SF3A1, SLC38A2, DNAAF9, RPS27, DEFB1, NOP56, UBXN6, CEP170, CDKN1C, PHYH, DDX52, SOD1, PER1, UTP18, DYNC1LI2, TMBIM6, NUDT22, FAS, C1orf115, EEF2, MRPL49, GPS1, PDIA3, ULBP1, NHERF1, CASP5, CCDC91, SPCS3, APLP2, COBLL1, VCAN, ABCD3, CEBPZ, PBRM1, MAL, CSTA, ALDH6A1, CSNK2A1, RGS12, SMCHD1, CCDC107, NFKBIZ, GBP2, YTHDF3, ATXN7L3B, GALM, H4C3, IFI27L2, SLC35F5, MXD1, PSMA2, NAA15, AQP9, PDCD7, RASA3, UBE4A, UBE2J1, ZDHHC17, MAF, RAB11FIP2, SSRP1, PABPN1, AP3B1, EP300, PPP2CA, LY6E, PLSCR1, TUBA1C, IL18BP, SLC2A4RG, XPO7, ILF3, RNF152, HLA-DQA1, OGDH, MEF2D, FAM107B, EMX2, MT-ND4L, DRAM2, CLTA, ACOT13, SERINC3, PAG1, HMGB2, GPR183, FHL1, PYROXD1, CSRP2, ZBED3, IVD, BZW2, CD99, EID1, KIAA0232, JMJD1C, SLC34A1, ARID5B, POLR3K, CRYZL1, ARPC5, CBL, NCBP3, SUCLG1, HNRNPF, CXCR4, BAZ1A, WTAP, ME2, GOSR1, TSLIG1, RFC1, AKAP11, ZNF385A, SDF2L1, OFD1, GOLPH3, GPX1, CD4, OST4, HERC1, PRPF6, ELOB, TSPO, ZNF267, SCYL2, VPS28, ACOT7, EPM2AIP1, TCEAL8, TSC22D4, C19orf44, FLOT1, S1PR4, RBKS, CXCL8, LRG1, EBAG9, MRPL36, OSBPL9, GZF1, ADGRE5, CLASP2, MCCD1, IFT27, TIAL1, FGD4, PTGES3, DLST, MCMBP, LRP10, TPST2, MRPL20, OGA, MTMR9, UBE2E1, LPAR6, LITAF, CR1, ATP1B3, NADK2, CTDNEP1, ARL4A, REEP5, COPS6, PARVA, POLR2J, TLCD4, HNRNPAB, DDX54, GOLGA4, SLFN11, THY1, RLIM, MARCO, PSMG2, SNN, FCGR1A, PFKFB3, DCUN1D1, IER2, NOSIP, PLK3, ZBTB38, SLC7A8, GNL3L, PDCD10, SRM, MED13L, DPY30, PSMD1, RTN4, PARN, RBM22, SNW1, PSMC6, UBE2H, CPT1A, RGS18, UBE2L6, UBE3A, CD36, PDS5A, CCNK, CD52, FABP3, DBT, KIF21A, BEST1, MPZL1, RGS19, COX5A, PAPPA, HPD, NDUFS5, STX4, PRKDC, WBP11, RPS16, THRAP3, TNFAIP8, GGH, TMX2, FAM151A, STUB1, MRPS18C, GPX3, GPNMB, JAK2, PPP2R5E, CA2, ARMC10, PPM1K, MT-CYB, PTPRC, TPP1, DDX3Y, RPL7, SELENOF, WIPI1, ARHGAP29, GPR84, TMEM176A, S1PR3, BLTP1, HGD, ELOA, CYBB, RNASE1, SLC17A5, ALDH1B1, CRLS1, DDX18, VEGFA, MITD1, APOM, SLC16A6, NCOA4, GABRB3, SOX4, PPARA, ARMH3, LSM4, MIB1, CAMSAP2, HES4, CLK3, TMEM9B, EIF3E, MSMO1, EPB41L3, MAP7D1, ZNF189, GPATCH2L, STRBP, NBPF14, RPS4X, SMIM24, ATP6V1A, ALOX5AP, DOK2, ARHGAP45, CMC2, NUMB, SUGP1, IL6R, SCRN2, CLPB, AKT1, PSMB5, NDUFA2, RNF214, CANX, AK2, NUP107, AKR1B1, DCTN5, EHMT1, ISG20, DUSP28, BCL6, ATP11A, RSL24D1, SNX29, HSD17B12, ARCN1, REL, PPP2R5C, UBE2S, SERPINB1, ATP5F1E, CRTAP, TRIM56, HUWE1, CCL3, HLA-E, ETS2, UROD, HSPA1A, MPLKIP, GAPDH, MRPL41, GIPC2, RNF168, SYNE1, RSU1, FLOT2, RAC2, CAPG, TNRC6A, TRAPPC2L, WWOX, HDAC1, CGGBP1, PNKD, LAP3, VCPIP1, RBL2, DECR1, SCD, RFC3, RTRAF, ITSN1, MIS18BP1, REPIN1, FGL2, SQOR, SPTLC1, MRPS10, GNAI3, RPF1, PANK3, SPARCL1, ALDH2, FPR2, NUP58, ELF2, CCS, MIDEAS, TPRA1, SOD2, MBOAT2, RPL10, FNBP4, RPS29, KLHL24, PMS1, MAP1LC3B, ATP5ME, FYB1, SLC5A2, NDUFV1, AGTPBP1, LATS1, DUSP2, SLC5A12, UPB1, NDUFV3, SIRT1, RAP1GDS1, FABP5, CPPED1, FABP1, CX3CR1, RIPOR2, DENND1B, UBE2R2, YIPF6, STARD7, VKORC1, EDEM1, HIF1A, P2RX7, VAT1, IGFBP5, MAFG, PSTPIP1, UGT2B7, IL10RA, FNDC3B, RFXANK, SSBP1, MPI, ATOX1, N4BP2L1, REXO2, PSMD5, BAG1, NUDC, TMEM254, BNIP3, TMEM160, TBCA, ACAT1, NDFIP1, CHMP1B, ACO1, NT5C, TENT5A, HNRNPU, SELENOS, PPP1CA, SLF1, MRPS5, FBXO3, MLX, TMEM14B, SRP54, DCAF5, SMC6, BBOX1, WDR82, LILRA1, EMP3, TRAPPC4, FGFRL1, RASSF4, EMC10, SNX27, ETFA, RIMOC1, ESRRG, PDCD6IP, CHD4, TRPS1, CMAS, ASTE1, PRAM1, ESF1, SLCO4C1, CCNI, ACTR6, SH3YL1, EGR1, EEF1D, CES2, PCK2, IL1B, ACAA1, FAHD1, COMMD10, MRPS26, CFAP298, NBN, KGD4, MGST1, S100A11, ITGAV, TMEM170A, OCIAD1, TCIRG1, UCP2, TIMM8A, WBP4, OGFRL1, ZNHIT6, MS4A4A, USP36, THRSP, NET1, NDEL1, GTF2B, SSU72, MPDU1, S100A6, ASPDH, MIMS2, TTC1, RER1, PRCP, LEPROT, BAZ2B, SELENOT, MSI2, CAPN7, PIBF1, LAPTM4A, DCAF13, EBP, YBX1, NADK, PPP1R15B, RPAP3, BCL3, PCM1, ZNF703, MRPS30, IDH2, SMARCC2, GOLGB1, HK1, TSC22D2, MOSPD2, EGR2, HINT2, CCDC88A, KIF1C, CD74, SLU7, VMP1, QPCT, COMMD1, YWHAH, SLC47A2, LYZ, CD93, PCYOX1, RPLP0, S100A10, IRAK2, ACTG1, UBE2Q2, ROCK1, CYCS, TRIM28, GTF2I, CCNC, HMGCS1, ZNF394, H2BC21, PRMT1, CYP4A11, LMO4, PTMA, DHX38, LSM14A, MYO1G, NUS1, ZYX, BTF3, GLG1, UGP2, WASHC3, MRPL27, ADRB2, CD180, HLA-DPB1, MECP2, APPL2, CLEC7A, IFRD1, MAPRE1, EGR3, TFDP2, NDUFA5, SUGT1, EMB, SERPINB9, WAC, JMJD6, ITPRID2, ZBTB4, FAM32A, UQCC5, RABIF, TRIM38, C18orf21, TM2D3, ATF3, PCBD1, HMGCL, ARG2, OAZ2, ENOPH1, RAC1, MRPL3, FMO4, OXR1, CKAP2, SULT1C2, TRAPPC10, ATP1B1, MZT2A, MEPCE, AHCYL1, PDLIM5, TRIM14, PXN, ANKRA2, TMUB1, PREX1, H1-10, RPL8, PGPEP1, ZFHX3, SREK1IP1, NDUFAF8, GBP5, UBALD2, ELOC, TUT4, PROK2, EMD, TMEM109, HLA-DQB1, BTAF1, TMEM127, METTL9, PRELID1, AGPAT1, NPR3, BTG2, VPS29, FAM13B, ZFP36L2, IFI44L, IVNS1ABP, KLF10, NDUFC2, NOC3L, CYSLTR1, ISG20L2, RNF11, GPN3, CNOT1, JPT1, ANKRD11, PNPLA2, CHCHD10, SLC13A3, ACMSD, UQCRFS1, NAA16, RAB8A, MICOS10, DENND5A, RGS2, MT-ND4, MCEMP1, MARK3, NSA2, BPTF, GAPVD1, DDX21, LILRB4, SLC15A3, QPRT, SKIC8, ZNF292, MT-ND2, SLC7A9, DCUN1D3, DYNLRB1, GNB4, KATNBL1, APC, NDUFB11, RALBP1, MIDN, B4GALT1, AKR7A3, EIF2S1, NME1, BANF1, CMBL, DUSP23, ZFC3H1, YY1, BBIP1, PFKFB2, ETF1, CCL20, AGO2, CD2AP, CHD1, IKZF1, MTX2, PAN3, PDZK1IP1, ANXA5, CASP4, H1-2, ZC3H15, MRPL55, ST13, GLYR1, FN3K, TMEM52B, KL, UBE2B, LMNA, KHDRBS1, CCDC167, PLEK, GPR137B, GLUL, ZNF91, GAPT, ZNF644, RPS6, UNC45A, SHMT2, CDC42EP4, ARHGAP5, DPH3, MANF, MRPS33, CKAP4, BRI3BP, ANAPC5, DOCK2, CALM3, WIPF2, KNG1, UTP20, SLC25A36, BCL2A1, PEPD, FMO1, RUFY1, SLF2, SSR4, EFR3A, ARPC3, ZFAND3, CERS6, RBX1, MCL1, COQ6, SOAT1, FBRS, VCP, ACSL4, NUDT16, PPP1R2, PTX3, ALDH1A1, CAPNS1, ZNF331, HRH2, CEP128, LSM5, COA6, UBE2N, USP10, SNRPD3, FERMT3, COMMD8, GM2A, PSMD6, BRAP, TAGLN2, ERG28, DPYD, CHCHD2, ELP4, RIOX1, MFAP1, CD9, SNRNP27, ELL2, SLC37A4, KLF6, ZFP36, HOXB7, GPBP1, SCD5, TRMT10C, HCFC1, CD83, ZBTB1, GFM1, ETFB, SECTM1, TRAF3, MALT1, WIPI2, RAD23B, SNRPB, COMT, RIDA, TFPI, KLF3, LAMP1, UBE2Q1, HSPE1, CRYAB, RPS26, SRC, ENO1, ANTKMT, TNFSF10, TOR2A, PLAC8, DYNC1I2, DNAJC15, HES1, SMIM14, TMEM248, CA12, TBXAS1, RBM3, TXN2, CEP95, XRN2, TSTD1, MAPK7, METTL21A, CD14, ACO2, PHLDA1, ATXN10, PCK1, MRPS25, DPP4, CYTH1, LILRB2, TMC6, CTSB, LDHB, ZNF611, SNU13, IQGAP1, NDUFA3, AIFM1, CYSTM1, PPP1R16A, TCEAL9, IFIH1, C15orf40, SLC3A2, HAUS2, TAGAP, SMPDL3A, ARPC4, UBE4B, SLC16A4, DAB2, SNAP29, PDXDC1, POMP, IFIT3, SIRPB1, NOAZFP, AOAH, SLC12A1, ANPEP, GLRX5, INSR, CEP350, KLF11, ASGR1, TAX1BP1, POLR1D, POM121, TXNRD2, LAMTOR4, MOAP1, R3HCC1L, AP1G1, DUT, CCDC59, HSPB1, POLR2E, SERINC1, SRA1, EIF3J, MSANTD4, PPP1R12A, DHRS4L2, CYP4F3, TOMM22, PARP14, SH3GLB1, ATP2B4, RPS19BP1, NOTCH2, AGTRAP, SAP30BP, BHLHE40, HSPA5, SMS, SRSF2, GPATCH8, HNRNPA3, NOLC1, SLC4A1AP, CEPT1, ITGA5, ITPRIP, BSG, CCND2, PIM1, TRMT10A, ADA2, LACTB2, PRPF38A, SUPT7L, RAB1B, TOX3, LSM3, FAAP20, KANSL1, RCOR1, FAM177A1, NDUFA12, ZNF580, CSF3R, CTNND1, ZFR, GIGYF1, TAPBP, MLF2, SRSF11, AK4, ABHD6, CENPX, DCPH1, FAM199X, SPG21, NFKBID, BCL2L1, CD37, STK17B, KIFAP3, CRABP1, SMARCD1, NPC2, RNASEH2B, PRDM1, TIPRL, TUT7, GPD1, HACD3, AIMP1, HSPH1, PCNX4, ZC3H12A, CCL5, MT-ND5, PHACTR1, PTGS2, FBXL5, P2RX4, SARAF, CCL4L2, B3GNT2, SFT2D2, BUD31, DCN, GDI1, ITGAE, EEA1, CD300E, AKR1C1, TXNIP, ZC3H13, C1QC, NAF1, YAF2, AP5M1, BIN1, SULF2, CD46, VAV1, TPGS1, ESRRA, MPEG1, H2BC5, CARS2, DPEP1, ZNF706, TTC19, RPS2, MX1, JMY, SLC4A7, KLF2, ZBTB21, HMGXB3, YME1L1, SPAG7, MIA3, BCLAF1, UBA5, EAF1, ARL8B, CKS2, PGD, HADH, LGR4, MYCBP2, PSMG3, PXK, ATP5IF1, RMC1, ANXA4, RARS1, MTCH1, C1GALT1, MAOA, HCLS1, NDUFV2, APOBEC3A, CCDC43, HDLBP, NUDT6, ASCC3, DYNLT1, GATAD1, CCDC71L, SUCLG2, CDV3, EIF2AK4, SYF2, SFSWAP, VIM, ARPC5L, CABIN1, PRRG4, COMMD3, BHLHE41, GTF3A, HNRNPR, SGK3, CLPTM1L, TRAPPC1, TSPYL2, TRIP4, DPYS, PPP4R3B, BRD10, LPCAT1, UBA52, ZNF281, CDC37L1, BHMT2, EPHX1, FOXO3, LPCAT2, PGRMC2, KIF1B, S100A9, PLAAT3, CHDH, CDC42BPA, CD44, HP1BP3, DZIP1, PIGT, TGOLN2, SIGLEC5, ZNHIT1, UBL3, STAT6, GNL3, NUDT3, DNM1L, NDUFS7, CNIH4, ANXA1, PDIA4, LILRA5, SIAH1, CISD3, BRD4, ZEB2, LATS2, BIRC2, PHYHIPL, UQCRC2, NUCB1, SLC11A1, RUNX1, TRA2A, ZNF25, FUS, EPSTI1, AKR1B10, NPEPPS, ECI1, PRPF19, SCP2, YPEL5, TRIM24, PACSIN2, SRPK2, ZBTB11, EAF2, ARHGEF6, NUDT5, SUZ12, METTL5, CCT4, STX11, HIC1, PPP1CC, RSRC2, MBNL1, RSL1D1, GAA, SVIP, ALCAM
Column: Table_5.xlsx-MON-gene_id
Caption: Dataset integration showed DEGs of monocyte and macrophage subsets ( **Supplemental Table 5**)  DEGs in immune cells from IgAN and control subjects  Click here for additional data file

Paper: PMC8085501 (part 11 of 12)
